Source: Rummagene, which extracts columns of genes from supplementary tables. Genes are given as human symbols even where the study used another organism, and not in the table's order.

Genes (48): TXN KLHL3 KLHL42 GPR157 AEBP2 BCL11A DENND1B VAV2 PACS1 PASK RASGRP3 TMEM14A STXBP1 TAPT1 PRKD3 FOXO1 EPHB3 FAM171B SLC38A1 USP53 KDM2B AUH BCAR3 ANTXR1 GPR27 JAK1 KLF5 VAMP1 TUBB4B PLXNA1 IGSF3 NCKAP1 BMPR1A PAPLN IL18BP DUSP16 HAAO PHLDA3 AUTS2 B3GALNT1 POGLUT1 IL18R1 AGFG2 GPAT3 FAM43A ZDHHC18 STAG3 BCL2L11
Column: 41467_2026_78528_MOESM1_ESM.pdf-15-gene_name

Genes (50): SLC26A9 FNBP1L EDARADD IL1R2 SIPA1L3 NPR1 SLAMF8 TTYH2 TACSTD2 FOXN3 RPL4 IL1R1 ZFP69 CST7 PLEKHA6 TNFRSF18 SACK1G LSR LPIN3 CASZ1 CD52 G0S2 SEMA4C ZWILCH DIPK1A ZNF563 FAM117A RASAL2 ARHGAP25 PPP1R16B TNNT2 TMEM88 ITGAX C2CD2 KLHL22 TC2N TIAM1 ABCA5 PDGFB TNFRSF4 CGN CHD6 NEURL3 PLD6 COL9A2 LITAF ITPRIPL1 ZFP69B CD1E TGFA
Column: 41467_2026_78528_MOESM1_ESM.pdf-15-gene_name_1

Genes (53): CD200 HLA-DQB1 MAGEF1 NIPAL2 LAMB1 KCNK5 ITGA1 LY75 HLA-DOA ANKRD33B NT5DC4 HR MYORG DNASE1L3 STEAP4 EGR3 S1PR3 HLA-DQA1 LPL LAMP3 NFIL3 ARL10 HOPX NIPAL1 SLCO5A1 PHACTR2 AFDN SLC20A1 AFAP1 SRSF12 CYP7B1 PALLD REPIN1 SLC7A11 HLA-DPB1 TMEM200A FMNL2 HLA-DPA1 N4BP3 UST NBEAL2 IL36R AP1S3 PROK2 NUB1 GASK1A ADAM19 KBTBD11 HLA-DQB2 EZH2 CD83 WNT5A MOB3B
Column: 41467_2026_78528_MOESM1_ESM.pdf-15-gene_name_2

Genes (52): TMPRSS13 SCIMP NRARP MTCL1 TRAF1 DEPDC7 IL32 EVL HOMER2 SERPINF2 COL13A1 PPFIBP1 HIC1 PLEKHA5 LRRK1 ACTN1 SYNGR3 DNAH3 NBEA SRGAP1 SCARF1 KCNH4 GPR68 TMEM236 EGR2 RAPGEF1 RAB11FIP4 CDYL2 HACD1 CAVIN1 RAB30 RTN1 GLIS2 KCNJ11 BIRC3 ACSF2 LHFPL6 NET1 CDR2 RASGRF1 ROGDI NR4A3 VAC14 IL21R CHRNE ALOX15 TLCD3A CCR7 ASGR2 LIPA DTX4 GP1BA
Column: 41467_2026_78528_MOESM1_ESM.pdf-16-gene_name

Genes (46): IL27RA BATF TRIP10 C17orf107 SLC35B2 FUT7 PTCRA DTNA MAP1A RASL10A KCNN4 TLE3 CACNA1D SIGLEC7 FAM184A HIP1R CXCL14 MAFF TCF3 NR4A2 LGALS2 DMWD DMPK CISH TRAF4 APOL4 HSH2D DUOXA1 CD226 ATP1B1 VDR TIMP4 EGR1 EBI3 INHBA CD1A NRGN KIAA1671 PXYLP1 ACHE PNRC1 GAS6 PDZD7 RFLNB MTMR11 KCNH3
Column: 41467_2026_78528_MOESM1_ESM.pdf-16-gene_name_1

Genes (55): ROBO3 TRAF3IP3 SHF MELTF NFKBID OSM CHST7 GGT5 KCNK13 CDC42EP5 MYPOP HPN RNF207 RBM38 TIFAB PHLDB3 DHRS11 SPINT2 MIF CD1C MMP25 MFNG PDLIM4 PTPRF AKT1S1 CASS4 NDP ITGB3 TBC1D10A TNFSF9 KDM6B C3orf18 RGS1 CABYR CXCR4 ICAM4 IRF4 SLC27A3 FCER2 VCAM1 SIX5 C17orf58 LRG1 DUSP4 KCNK6 TSKU CD1B TAMALIN SULF2 CNIH3 BCL3 SEMA7A NR4A1 SESN3 CBARP
Column: 41467_2026_78528_MOESM1_ESM.pdf-16-gene_name_2

Genes (22): LRRC32 CAMK1G CDKN1A SYNPO FSCN1 PARM1 RHOF SNX8 CCL22 SPINT1 CLEC10A SMAD6 GPR35 CXCR1 RUFY4 CALCRL SERPINE1 EHF NDRG2 AKAP12 PALD1 CCL17
Column: 41467_2026_78528_MOESM1_ESM.pdf-17-gene_name

Genes (24): ZC3H8 EYA3 PANX2 CLEC4G PHOSPHO1 BHLHE40 HYAL3 COL6A1 RHBDL3 PPP1R14A LTV1 CARD10 MRC2 LYPD3 TUBB INSM1 HDAC2 MYL9 BTN2A2 MTRR ALOX15B COL6A2 HSP90AB1 PKD2
Column: 41467_2026_78528_MOESM1_ESM.pdf-17-gene_name_1

Genes (21): GSN RPAP3 LIMA1 NETO2 MICAL3 PPRC1 SRSF8 TENT4B CBX6 TOMM34 ADO SYNGR2 NEDD4L PIGW VASH1 RAB8A PPFIBP2 MINPP1 PRKCA TES AKAP9
Column: 41467_2026_78528_MOESM1_ESM.pdf-17-gene_name_2

Paper: PMC13748541
